Source: Rummagene, which extracts columns of genes from supplementary tables. Genes are given as human symbols even where the study used another organism, and not in the table's order.

Genes (6): MSH2, RAC1, NOTCH1, FGFR2, MSH6, HGF
Column: vbae073_supplementary_data.pdf-9-Gene

Genes (19): ARID1B, ERBB2, EP300, PPM1D, RAD50, PTPRT, ERBB3, ACVR1, MAX, RAD21, MAP2K1, MAP3K13, ERBB4, AKT1, FGFR2, PPP2R1A, ATR, MTOR, BRCA2
Column: vbae073_supplementary_data.pdf-10-Gene

Paper: PMC11132814
